Paper: PMC6405631
Gene lists read by software from the paper's tables and supplementary files (Rummagene). Names were converted to human gene symbols, whatever the organism studied; row order is not kept.

Column: fgene-10-00153.nxml--Target_mRNA
Caption: describes the microRNAs implicated in the Aβ hypothesis (as shown in Figure 1 and **Tables 1**)  A summary of the microRNAs involved in ADAPPFynBACE1PTPN1TauITPKBSirt1NSO1PTEN and FOXO3.SNX6NicastrinROCK1VAMP2SphK1VAV1ApoEPTENTNFAIP1BDNFRb1UCHL1RARACaveolin-1
Genes (13): SNX6, VAMP2, BACE1, VAV1, ITPKB, PTPN1, APP, RARA, TNFAIP1, UCHL1, PTEN, BDNF, ROCK1
